Paper: PMC8862454
Source: Rummagene, which extracts columns of genes from supplementary tables. Genes are given as human symbols even where the study used another organism, and not in the table's order.

Column: jitc-2021-003572.nxml--Marker
Caption: For spectral flow cytometry, the following panel (**table 1**)  Antibodies for spectral flow cytometryTNFαTBETPD-1MHC-IIViability dyeIFN-γGR1FOXP3F4/80EOMESCD45CD25CD8B220CD138CD62LCD49BCD44CD38CD27CD11CCD4CD3
Genes (13): TBX21, CD44, SELL, EOMES, PTPRC, ITGA2, ITGAX, CD8A, FOXP3, CD38, CD27, CD4, SDC1
